Paper: PMC8404907
Source: Rummagene, which extracts columns of genes from supplementary tables. Genes are given as human symbols even where the study used another organism, and not in the table's order.

Column: e2a0c2b3adee9a8768fd016b.docx-5-Respiratory_myeloid_panel
Caption: Severity in criTically Ill COVID-19 (DRASTIC) cohort prior to their PCR result (Fig. 1a, **Supplementary Table 1**)
Genes (9): CD14, CD19, CD38, CD4, CD8A, CEACAM8, FCGR1A, PTPRC, SELL

Column: e2a0c2b3adee9a8768fd016b.docx-5-Respiratory_lymphocyte_panel
Caption: Severity in criTically Ill COVID-19 (DRASTIC) cohort prior to their PCR result (Fig. 1a, **Supplementary Table 1**)
Genes (9): CD14, CD19, CD27, CD38, CD4, CD8A, CXCR5, NCAM1, PTPRC

Column: e2a0c2b3adee9a8768fd016b.docx-5-Whole_blood_lymphocyte_panel
Caption: Severity in criTically Ill COVID-19 (DRASTIC) cohort prior to their PCR result (Fig. 1a, **Supplementary Table 1**)
Genes (8): CD14, CD19, CD27, CD38, CD4, CD8A, NCAM1, TFRC
